Paper: PMC11889219
Gene lists read by software from the paper's tables and supplementary files (Rummagene). Names were converted to human gene symbols, whatever the organism studied; row order is not kept.

Column: 41419_2025_7476_MOESM2_ESM.docx-0-Gene
Genes (18): RRM1 DNM1L CDH2 FIS1 CDK4 CCND1 MFN2 CASP3 GAPDH BAX MFN1 SLC5A3 VIM CASP9 CCNE1 OPA1 BCL2 CDK6
